Paper: PMC11312181
Gene lists read by software from the paper's tables and supplementary files (Rummagene). Names were converted to human gene symbols, whatever the organism studied; row order is not kept.

Column: diagnostics-14-01591.nxml-Table_3-ID
Genes (11): BAG3 BSND CCDC70 DGKK H3C1 HCLS1 LRATD1 MAP9 PPM1E TRIM21 ZYX
